Paper: PMC7352295
Gene lists read by software from the paper's tables and supplementary files (Rummagene). Names were converted to human gene symbols, whatever the organism studied; row order is not kept.

Column: cancers-12-01629.nxml--Model
Caption: accuracy (TA combination) and the combination common to sensitivity and specificity optimization (TS combination) (**Table 3**)  Threshold values and positivity of the biomarkers when optimizing the global accuracy (TA) or the sensitivity or specificity (TS) of the panel, as defined by PanelomiX platformFLNATUBA4AGSTO1PRDX6ARHGDIBCDH13
Genes (12): ALDOA ARHGDIB CDH13 COL18A1 FLNA FTL GSTO1 LGALS3BP PRDX6 TFPI THBS1 TUBA4A

Column: cancers-12-01629.nxml--Protein_Biomarker
Genes (6): ARHGDIB CDH13 FLNA GSTO1 PRDX6 TUBA4A
